Paper: PMC2806369
Gene lists read by software from the paper's tables and supplementary files (Rummagene). Names were converted to human gene symbols, whatever the organism studied; row order is not kept.

Column: 1755-8794-2-69-S8.XLS-BreastALobularVsADuctal-Overexpressed_genes_in_BreastA_subcluster_lobular_vs_ductal
Caption: the most significantly differential gene and upregulated in the lobular tumors (see Additional File **8**)  Additional file 8Differentially expressed genes in breast cluster. Differentially expressed genes between the lobular primary breast samples and the ductal primary breast samples in the mixed lobular-ductal cluster (Cluster A)  Click here for file
Genes (96): ACOT7 AHSA1 AIFM1 ALYREF ANLN AP1G1 ARPC5L AURKA CCNB2 CCT3 CCT7 CDH1 CEP76 CFAP298 CLTC COL14A1 CRELD2 CSE1L CTPS1 DCTPP1 DKC1 DLGAP5 DOP1A EIF4E2 ESRP1 FAM13A FANCI FAXDC2 GTPBP4 HMMR HNMT HSBP1 HSPA8 HSPH1 IQGAP2 ISG15 JPT1 KPNA2 LAPTM4B LIFR LIMA1 LRRC59 MANF MCM2 MGP NARF NCAPG NDC80 NUP85 NUSAP1 ORC6 PABIR1 PCLAF PDE1A PIK3R1 PLPP1 PNRC1 POLR2H PPIL1 PRC1 PRICKLE2 PSMA7 PSMB2 PSMB5 PSMD11 PSMD7 PYCR1 R3HCC1 RAB22A RAB5IF RACGAP1 RFC4 RNASEH2A RPL27 RPN2 RRM2 RUVBL2 SAE1 SASH1 SERINC1 SESN1 SLC35B1 SMARCA4 SPAG5 SRP54 STIL TMED9 TMEM120A TMEM245 TOP2A TUBA1C TYMS UBE2C UBE2I UCK2 ZWINT

Column: 1755-8794-2-69-S4.XLS-Breast4Vs1_250-Unnamed_1
Caption: genes, we selected the 250 most differentially expressed genes between Cluster 1 and Cluster **4**  Additional file 4Breast signature. Breast signature based on differentially expressed genes between Cluster 1 and Cluster 4 in the breast cluster  Click here for file
Genes (243): ACACB ADAMTS5 ADGRF5 AGTR1 AKAP12 ALDH1A1 ANGPTL2 ANK2 ANLN ANTXR2 AQP1 ARPC5L ARRDC4 ATAD2 AURKA BNC2 CACHD1 CAT CAV1 CAV2 CAVIN1 CAVIN2 CCDC80 CCNB1 CCNB2 CCT3 CCT6A CD248 CD302 CD36 CD93 CDKN1C CDKN3 CENPF CEP126 CFH CIRBP CKAP2 CMC2 CNRIP1 COL14A1 CPED1 CRIM1 CRTAP CSE1L CST3 CTPS1 CXCL10 CXCL12 CYBRD1 DAAM2 DAB2 DBF4 DCAF13 DCN DDX39A DKC1 DLC1 DLGAP5 DNAJA1 DNMT1 DONSON DST DTL ECM2 ECT2 EDNRB EEF1A1 EEPD1 EFEMP1 EFEMP2 EGR1 EID1 ENPP2 EPAS1 ERG ESRP1 EZH1 F13A1 F8 FAM13A FAM13B FAM13C FAM241A FAXDC2 FBXL5 FEN1 FEZ1 FHL1 FLRT2 FMO2 FMOD FOXN3 G0S2 GCOM1 GEM GHR GNG11 GPAM GPRASP1 GPX3 GTPBP4 H2AZ1 HBA2 HBB HMMR HNMT HOXA5 IGF1 IGFBP4 IGFBP6 IGIP ILF2 ITSN1 JPT1 KANK2 KCTD12 KIF2C KLF2 LAMA2 LAMB2 LAPTM4B LDB2 LEPR LHFPL6 LMO2 LPL LRP1 LTBP2 MAD2L1 MAF MAOA MAP7D3 MCM2 MCM3 ME3 MEIS2 MGLL MITF MMD MMRN2 MRPL13 MRPL3 MRPS17 MSRB3 MTDH MTFR1 MTHFD2 NAP1L5 NCAPG NDC1 NDC80 NDN NR3C1 NUSAP1 ORC6 PAICS PCDH18 PCLAF PCNA PCOLCE2 PDE1A PDGFD PDK4 PECAM1 PFDN5 PHLDB2 PKIG PLPP1 PLSCR4 PMP22 PPP2R1B PRC1 PRICKLE2 PRKAR2B PROS1 PSMB2 RACGAP1 RBMS3 RCAN2 RECK RHOJ RNASE4 RNASEH2A ROBO4 RPS27L RPS6KA2 RRM2 RUVBL1 S1PR1 SACK1D SASH1 SCRN2 SELENOP SESN1 SH3BGRL2 SH3D19 SHMT2 SIK2 SLC25A5 SLIT2 SMC4 SMOC2 SNRK SNX21 SOCS2 SORBS1 SPAG5 SPARCL1 SPART SPRY1 SPRY2 SRPK1 SRPX STIL SYNE3 TACC1 TARS1 TCEAL7 TGFBR2 TGFBR3 THBD TK2 TMEM200B TMEM47 TMT1A TNS2 TOP2A TRIP13 TSHZ1 TSPAN4 TTC28 TTK UACA UBE2C VGLL3 ZBTB20 ZBTB4 ZBTB47 ZCCHC24 ZNF106 ZNF423 ZWINT
